Paper: PMC12065997
Gene lists read by software from the paper's tables and supplementary files (Rummagene). Names were converted to human gene symbols, whatever the organism studied; row order is not kept.

Column: v1.xml-Table_1-Gene
Genes (8): ANLN ASF1B CCNB1 GAPDH KIF2C KIF4A TK1 TOP2A
